Gene lists read by software from the paper's tables and supplementary files (Rummagene). Names were converted to human gene symbols, whatever the organism studied; row order is not kept.

Genes (7): SPARC, SDC2, THBS2, COL1A1, COL3A1, PDGFC, INHBA
Column: cancers-17-00795.nxml-Table_1-SYMBOL

Paper: PMC11899367
